Paper: PMC8002519
Gene lists read by software from the paper's tables and supplementary files (Rummagene). Names were converted to human gene symbols, whatever the organism studied; row order is not kept.

Column: animals-11-00844.nxml--Upstream_Regulator
Caption: and many were predicted to be activated in each one of the analyzed breeds (**Table 5**)  Prediction of upstream regulators involved in the gene expression differences between breedsPDGF BBNFkBSIRT3RICTORIGF1EGFRFOXO1MYRFNR4A1BMP6FOXO3ERBB2ALKBH1CAB39LNSUN3PPARGC1BLONP1TAL1SIRT1DAP3
Genes (18): FOXO1 FOXO3 MYRF PPARGC1B SIRT3 ERBB2 ALKBH1 NR4A1 NSUN3 LONP1 RICTOR EGFR TAL1 CAB39L SIRT1 BMP6 IGF1 DAP3
